Source: Rummagene, which extracts columns of genes from supplementary tables. Genes are given as human symbols even where the study used another organism, and not in the table's order.

Genes (13): KIR3DL3, KIR2DS3, KIR2DS1, KIR3DL1, KIR2DS5, KIR2DS2, KIR2DL1, KIR2DL3, KIR3DL2, KIR2DL2, KIR2DS4, KIR2DL4, KIR3DS1
Column: 1471-2334-13-405.nxml--KIRgene
Caption: maintenance of CD4+ T cell counts. We found that the frequency of individuals with KIR3DS**1**  Distribution of KIR gene frequency1 among individuals in different groups(Total 83)KIR2DL1KIR2DL2KIR2DL3KIR2DL4KIR2DL5KIR2DS1KIR2DS2KIR2DS3KIR2DS4KIR2DS5KIR2DP1KIR3DP1KIR3DL1KIR3DL2KIR3DL3KIR3DS1

Paper: PMC3766012
